Paper: PMC8415986
Source: Rummagene, which extracts columns of genes from supplementary tables. Genes are given as human symbols even where the study used another organism, and not in the table's order.

Column: medi-100-e26929.nxml--Symbol_name
Caption: 0.18. Forty-four ingredients of YPFP were finally selected as the candidates, which consisted of **2**  The intersection of YPFP and AR targets for analysisEGFRVEGFABCL2L1PLAUMMP2MMP9MAPK1EGFNFKBIASOD1HIF1AERBB2MYCGJA1IL1BBIRC5NOS3IL2PLATSERPINE1IFNGR1IL1AMPOABCG2NFE2L2PARP1CXCL11CXCL2SSP1CD40LGERBB3ADRA2CADRA1DMETIL4MAPK8STAT1HMOX1CYP3A4CYP1A1ICAM1SELEVCAM1/
Genes (43): BCL2 SLPI ALOX5 PTGS2 ESR2 ACHE GSTM1 PGR PPARG PON1 KDR MAPK14 ADRA1A NOS2 ADH1B GSK3B CHRM2 PRKCD CHUK AR AKR1B1 ADRB2 PRKCA CASP9 PTGS1 AHR CCL2 AKT1 JUN CHRM3 ESR1 SLC6A4 PPARA DPP4 IL6 PTGER3 MMP1 GSTP1 CASP3 CXCL10 ADRA1B CRP RELA

Column: medi-100-e26929.nxml--Symbol_name_1
Genes (43): PARP1 ADRA1D EGF PLAT VCAM1 MAPK8 GJA1 ERBB3 SELE VEGFA MYC NOS3 IFNGR1 ICAM1 CXCL11 IL2 SOD1 CD40LG SERPINE1 BIRC5 MET CXCL2 CYP1A1 MMP9 IL1A EGFR PLAU CYP3A4 NFE2L2 IL4 MAPK1 ABCG2 NFKBIA SENP6 HMOX1 HIF1A MMP2 STAT1 IL1B ERBB2 BCL2L1 MPO ADRA2C
